Paper: PMC12676110
Gene lists read by software from the paper's tables and supplementary files (Rummagene). Names were converted to human gene symbols, whatever the organism studied; row order is not kept.

Column: crc-25-0267_table_s3_suppst3.xlsx-Expression-TABLE_S3_RNA_expression_of_WNT-responsive_genes_Data_used_to_generate_heatmap_shown_in_Figure_3G
Genes (190): H3C11, H4C2, RYK, EP300, PSMB7, PSMD8, CREBBP, H2BC13, SOX6, HDAC1, H2BC21, RUNX3, WNT5A, BCL9, SOST, XIAP, LRP5, RSPO4, H3-3B, PSMB4, H4C12, H2AC20, CSNK1A1, PSMD14, CSNK1E, CAV1, H2BC4, KREMEN2, PIP5K1B, AXIN2, TLE1, H4C11, GSK3B, PSMC4, RBBP5, H2BC10, AXIN1, PPP2R5B, H3C14, RBX1, RNF146, H3C15, H2AZ2, PSMA2, CSNK1G2, BTRC, WNT9A, H3C1, TRRAP, H4C9, SOX17, PSMA5, FZD4, H2AC6, H2BC7, SMURF2, KMT2D, FZD6, H3C8, TCF7, H2AC18, SFRP2, TNKS2, PSMD13, PSMC6, YWHAZ, RPS27A, PSMB2, H2BC11, H4C13, H4C15, PSMC2, CTNNB1, TLE4, WNT3, CDC73, PYGO2, CSNK2B, PSMB5, CXXC4, RSPO3, H4C1, CHD8, H4C5, UBC, PSMA4, PPP2R5C, PSMB6, PSMD1, PSMA1, TCF7L1, PSMD7, PSMA3, CBY1, LGR6, RUVBL1, PSMB3, SOX4, FZD8, PSMB1, H2AC8, ADRM1, XPO1, PPP2CB, SOX9, FRAT2, LEO1, TNKS, ASH2L, BCL9L, H2BC17, USP34, PSMD6, PPP2CA, PSMD12, H3C10, H2BC14, H4C6, H2BC5, H3C4, TCF7L2, KREMEN1, LGR5, H3C2, DVL3, PPP2R5E, PSMD2, PSMC1, PSMA7, WNT4, PSMD11, AMER1, PSMC5, LGR4, H2BC12, SOX13, H4C14, H2AJ, DVL2, FRAT1, TCF4, H2AC19, PPP2R1B, FZD2, PSMD3, PPP2R1A, H4C8, CTBP1, PPP2R5A, RNF43, H2AX, APC, DVL1, TLE3, H4C3, SEM1, FZD5, H3C13, H2AC7, H2BC9, H3C7, AKT1, H3C6, H3-3A, CSNK2A1, CCDC88C, TLE2, FZD1, PSMC3, LRP6, H2BC6, CUL3, MYC, KAT5, CTNNBIP1, ZNRF3, KLHL12, MEN1, USP8, H2BC15, AKT2, H2AC14, H2BC8, H2AC4, PPP2R5D, CSNK2A2, UBA52, H4C4, PSMA6, SMARCA4
